Gene lists read by software from the paper's tables and supplementary files (Rummagene). Names were converted to human gene symbols, whatever the organism studied; row order is not kept.

Genes (115): ABLIM1, ACKR2, AGPS, AGRN, AREL1, ARHGAP10, ARHGAP32, ARHGEF10, ARHGEF11, ARID1A, ARPC1B, ARPC2, ARPC3, ARPC5, BIN1, CASK, CASQ2, CCDC69, CCDC85C, CCL21, CCL24, CCR10, CHEK1, CHUK, CIT, CLDN3, CLIC1, COX7A2L, DCTN6, DNM1L, DPYSL4, EIF3F, EIF3H, ENC1, ESPN, FGF10, FSCN2, FYB1, GAPDHS, GEMIN2, GIPC1, HAX1, HIP1, IKBKB, INPPL1, INSIG1, IQANK1, IRF6, IRS4, KBTBD13, KPNA4, LAD1, LAMA5, LGALS9, LSM1, MEFV, MEIS2, MNMIP1, MRAS, MYH7B, MYL12B, MYO1C, MYO1F, MYO1G, MYO9A, NDUFAB1, NDUFS8, NEURL3, NHERF1, NOP56, NPHP1, NRP1, ODAM, OGT, P2RY10, PDK1, PDLIM1, PDPK1, PFAS, PFDN6, PIK3R2, PIP5K1B, PODXL, POLR1C, POTEF, PPP1R12A, PSMD14, RBFOX3, RHOD, RNF113A, SDCBP, SEMA3E, SHTN1, SMAD9, SMIM22, SMTNL1, SPTBN2, SYN3, TAX1BP3, TCERG1, TLR4, TMSB4Y, TNFSF11, TRIM2, TULP1, U2SURP, UBD, UPK1A, WASHC1, WASL, WIPF3, WTIP, WWP2, XIRP2, ZNF185
Column: Table5.XLSX-Disgenet_disease_annotations-Gene
Caption: Click here for additional data file

Genes (965): ABCB4, ABL1, ACACA, ACD, ACE, ACO2, ACTA1, ACTA2, ACTB, ACTC1, ACTG1, ACTG2, ACTL6A, ACTL6B, ACTN1, ACTN2, ACTN4, ADA, ADAM17, ADD1, ADD3, ADNP, ADRB2, AGPS, AGRN, AICDA, AIMP2, AKT1, ALB, ALDH7A1, ALDOA, ALK, ALMS1, ANG, ANGPTL4, ANKRD55, ANLN, ANTXR1, ANXA11, ANXA5, AP2M1, AP3B1, APC2, APOE, APP, AQP2, AR, ARF1, ARFGEF1, ARHGAP26, ARHGDIA, ARHGEF10, ARHGEF18, ARHGEF2, ARHGEF6, ARID1A, ARID1B, ARID2, ARPC1B, ASPM, ATAD3A, ATG5, ATM, ATP13A2, ATP2C1, ATP5F1A, ATP6AP2, ATP6V1A, ATP6V1B2, ATR, ATXN3, AUTS2, AVIL, AXL, B2M, BAG3, BANF1, BAP1, BAZ1B, BBS1, BBS4, BCAP31, BCAS3, BCL10, BCL11A, BCL2, BCL6, BCL7B, BCR, BDNF, BICRA, BIN1, BIRC3, BLM, BLOC1S6, BRCA1, BRD4, BRSK2, BTK, BUB3, CACNB2, CAD, CALR, CAMK2A, CAMK2B, CAP2, CAPN1, CARMIL2, CASK, CASP10, CASP8, CASQ2, CAST, CAT, CATIP, CAV1, CAV3, CBL, CBY1, CC2D1A, CCDC22, CCDC8, CCDC88A, CCL11, CCN2, CCND1, CCND2, CCNF, CCNK, CCT5, CD247, CD2AP, CD4, CD81, CDC42, CDC42BPB, CDH1, CDH2, CDK10, CDK13, CDK4, CDK5, CDK5RAP2, CDKN1A, CDKN2A, CELSR1, CENPF, CEP250, CEP55, CEP57, CERS1, CFAP300, CFL2, CFTR, CHD3, CHD4, CHMP2B, CHMP4B, CHRNA1, CHUK, CIC, CIITA, CIT, CKAP2L, CLCN2, CLCN3, CLDN19, CLIC5, CLN3, CLP1, CLRN1, CLTC, COASY, COG7, COL1A1, COL3A1, CORIN, CORO1A, COX4I1, COX5A, CPN1, CPSF1, CREB1, CREBBP, CRKL, CRYAB, CRYGD, CSF1R, CSNK2B, CSRP3, CTNNA1, CTNNA2, CTNNA3, CTNNB1, CTNNBL1, CTNND1, CTPS1, CTSD, CUL3, CUL4B, CUL7, CXCR4, CYB5R3, CYBB, CYC1, CYCS, CYFIP2, CYLD, DAAM2, DAG1, DARS1, DCPS, DCTN1, DCTN4, DDB1, DDB2, DDR2, DDRGK1, DDX6, DEF6, DHCR24, DHX16, DIAPH1, DIAPH2, DIAPH3, DIP2B, DISC1, DLC1, DLG1, DLG4, DLST, DMD, DNA2, DNAJB2, DNAJB6, DNASE1, DNM1, DNM1L, DNM2, DNMBP, DOCK2, DOCK7, DOCK8, DPF2, DPYSL5, DST, DTNA, DTNBP1, DUX4, DYNC1H1, DYNC1I2, DYRK1A, EBP, EED, EEF1A2, EEF2, EFTUD2, EGF, EGFR, EHHADH, EIF2AK3, EIF3F, EIF4A3, EIF5A, ELMO2, ELN, EMD, EMP2, EP300, EPB41, EPB41L1, EPG5, EPRS1, EPS8, EPS8L2, EPS8L3, ERBB2, ERBB3, ESPN, ESR1, ESR2, ETFA, EXTL3, EZH2, EZR, FADD, FAN1, FANCD2, FARSB, FAS, FASLG, FBN1, FBP1, FBXO7, FERMT1, FGD1, FGD4, FGF10, FGFR1, FHL1, FHL2, FHOD3, FKBP6, FLG, FLII, FLNA, FLNB, FLNC, FLT1, FLT4, FMN2, FN1, FOS, FOXJ1, FOXP3, FRG1, FSCN2, FUS, FXR1, FYB1, GAB1, GAL, GAN, GAPVD1, GAS2L2, GATA2, GATA4, GATAD2B, GBA2, GBF1, GFAP, GHRL, GHSR, GIPC1, GJA1, GJB6, GLI1, GM2A, GNAI3, GNAO1, GPD1, GPHN, GPKOW, GRHL3, GRIA4, GSN, GTF2E2, GTF2I, GUSB, GYS2, H1-4, H3-3A, H3-3B, H4C11, H4C3, H4C5, H4C9, HADH, HADHA, HADHB, HAX1, HDAC4, HDAC6, HDAC8, HINT1, HK1, HLA-DPB1, HLA-DRB1, HMCN1, HMMR, HMOX1, HNF1A, HNRNPA1, HNRNPU, HOMER2, HPCA, HPRT1, HRAS, HRG, HSD17B3, HSPA9, HSPB1, HSPD1, HTRA2, HTT, IFNG, IFT54, IGF1, IGSF3, IKBKB, IKBKG, IL10, IL12A, IL1B, IL23R, IL2RA, IL2RB, IL2RG, IL6, IL7R, INF2, ING1, INPP5K, INPPL1, INS, INSR, IQCB1, IQSEC1, IQSEC2, IRF1, IRF2BP2, IRF3, IRF4, IRF5, IRF6, IRF7, IRS4, ISG15, ISL1, ITGA2, ITGA2B, ITGA3, ITGA6, ITGB3, ITGB4, ITGB6, ITK, ITM2B, ITSN1, IVNS1ABP, JAK2, JAM3, JUP, KANK1, KAT5, KAT8, KBTBD13, KCNMA1, KDM1A, KDM3B, KDR, KEAP1, KHDC3L, KIF14, KIF1B, KIF20A, KIF23, KIF4A, KIRREL1, KIT, KLHL3, KMT2B, KNSTRN, KPTN, KRAS, KRT17, KYNU, LAMA1, LAMA2, LAMA3, LAMA4, LAMA5, LAMB1, LAMB2, LAMB3, LAMC2, LAMC3, LARP7, LARS1, LAT, LCK, LCP2, LDB3, LEP, LEPR, LGR4, LHX1, LHX3, LHX4, LIG4, LIM2, LIMK1, LIMS2, LMNA, LMNB1, LMO1, LMOD1, LMOD2, LMOD3, LMX1A, LMX1B, LPP, LRP1, LRRK2, LRSAM1, LUZP1, MACF1, MACROH2A1, MAD2L2, MAGEL2, MAGT1, MAMLD1, MAP1B, MAP2K1, MAP3K1, MAP3K7, MAPRE2, MAPT, MAST1, MCCC1, MCM2, MCPH1, MDH2, MDM2, MECOM, MEF2C, MEFV, MEGF10, MEIS2, MGMT, MICAL1, MKKS, MLC1, MLH1, MLPH, MMP2, MMP9, MPC1, MRAS, MRPL12, MRTFA, MSH2, MSH6, MSL3, MSN, MT-CO2, MTHFD1, MTHFS, MTOR, MTX2, MUC1, MYBPC1, MYBPC3, MYC, MYH11, MYH14, MYH2, MYH3, MYH6, MYH7, MYH8, MYH9, MYL1, MYL11, MYL2, MYL3, MYL4, MYL9, MYLK, MYO15A, MYO18B, MYO1E, MYO1H, MYO3A, MYO5A, MYO5B, MYO6, MYO7A, MYO9A, MYOC, MYOT, MYOZ2, MYPN, NADK2, NCF1, NCKAP1L, NCSTN, NDN, NDRG1, NDUFA8, NDUFAF8, NDUFB10, NDUFS1, NDUFS3, NDUFS8, NDUFV1, NEB, NEK8, NEK9, NELFA, NEXN, NF1, NF2, NFE2L2, NFKB1, NFKBIA, NHERF1, NLRP12, NOD2, NOP56, NOS1AP, NOS3, NOTCH1, NOTCH2, NOTCH3, NPHP1, NPHP4, NPHS1, NPHS2, NPM1, NR3C1, NR5A1, NSMCE3, NSRP1, NTN1, NTRK1, NUAK2, NUMA1, NUS1, OBSL1, OCLN, OCRL, OGT, OPHN1, OSTM1, OTULIN, P4HB, PABPN1, PAFAH1B1, PAICS, PAK1, PAK2, PAK3, PALLD, PANX1, PARK7, PBRM1, PCK1, PCNA, PDCD6IP, PDGFRA, PDGFRB, PDHA1, PDHB, PDLIM4, PDPN, PEX1, PEX14, PFN1, PGK1, PGM3, PGR, PHACTR1, PHB1, PHGDH, PIGM, PIK3CA, PIK3CD, PIK3CG, PIK3R1, PIK3R2, PINK1, PIP5K1C, PJVK, PLCZ1, PLD1, PLEC, PLEKHG2, PLG, PLS1, PLS3, PNKP, PODXL, POF1B, POLA1, POLH, POLR1A, POLR1B, POLR1C, POLR2A, POMP, POP1, POT1, PPARG, PPARGC1A, PPM1B, PPP1CB, PPP1R12A, PPP1R15B, PPP2R2B, PPT1, PRCC, PRDX3, PRICKLE1, PRICKLE2, PRICKLE3, PRIM1, PRKACA, PRKCD, PRKG1, PRKN, PROM1, PRPF3, PRPF31, PRPF4, PRPF6, PRPF8, PSEN2, PSMC3, PSTPIP1, PTEN, PTPN1, PTPN11, PTPN12, PTPN22, PTPRC, PTPRF, PTPRO, PTPRQ, PTRH2, PUF60, PUS7, QARS1, RAB7A, RAC1, RAC2, RAC3, RAD51, RALA, RAPSN, RARA, RASA1, RASGRP1, RBPJ, RDX, RECQL4, REL, RELA, RELB, RFX5, RFXANK, RFXAP, RHOA, RHOBTB2, RHOH, RIGI, RIPK1, RNASEH2C, RNF113A, RNF2, RNF216, RNPC3, RP1, RPA1, RPL10, RPL15, RPL21, RPL26, RPL35A, RPS10, RPS24, RPS26, RPS27, RPS7, RPSA, RUNX1, RUNX2, S1PR2, SAMHD1, SASH3, SATB1, SATB2, SCARB2, SCN5A, SCNN1A, SCNN1B, SCNN1G, SCYL2, SDHC, SEC23A, SEC23B, SEC24C, SEC24D, SEMA3E, SEMA5A, SEPTIN9, SET, SF3B1, SF3B2, SF3B4, SH2B1, SH3KBP1, SHANK3, SHROOM4, SIPA1L3, SIX3, SKI, SLC12A3, SLC25A11, SLC25A20, SLC25A4, SLC2A1, SLC6A2, SLC6A4, SLC6A5, SLCO1B3, SMAD2, SMAD3, SMAD9, SMARCA2, SMARCA4, SMARCAD1, SMARCAL1, SMARCB1, SMARCC2, SMARCD1, SMARCD2, SMARCE1, SMC3, SMN1, SMN2, SNAP29, SNCA, SNIP1, SNRNP200, SNTA1, SOD1, SON, SOX2, SPECC1L, SPEG, SPOP, SPRY2, SPTA1, SPTAN1, SPTB, SPTBN1, SPTBN2, SPTBN4, SQSTM1, SRC, SRCAP, SREBF1, SSBP1, ST3GAL3, STAG2, STAT1, STAT3, STEEP1, STUB1, SUCLG1, SUMO1, SUZ12, SVIL, SYN1, SYN2, SYNE1, SYNE2, SYNJ1, TAB2, TAF6, TAOK1, TARDBP, TBCE, TBCK, TBP, TCOF1, TECR, TEK, TET2, TF, TFAM, TFAP2A, TGFB1, TGFB2, THRA, THRB, TINF2, TJP2, TKT, TLE6, TLR4, TMPO, TNF, TNFRSF1A, TNFRSF1B, TNFSF11, TNIK, TNNC1, TNNI2, TNNI3, TNNI3K, TNNT1, TNNT2, TNNT3, TNXB, TOM1, TP53, TPM1, TPM2, TPM3, TPP1, TRAF6, TREX1, TRIM2, TRIM28, TRIM32, TRIM37, TRIM71, TRIOBP, TRMT10A, TRPM7, TRPV4, TRRAP, TSC1, TSGA10, TSHR, TTN, TTR, TUBA1A, TUBA8, TUBB, TUBB2A, TUBG1, TUBGCP2, TUBGCP4, TUBGCP6, TULP1, TXN2, TYROBP, UBA1, UBAC2, UBE3A, UCHL1, UNC119, UQCRB, UQCRC1, UQCRC2, USH1C, USH1G, USP7, VCL, VCP, VHL, VIM, VPS13A, VPS16, WAC, WAS, WASF1, WASHC4, WASHC5, WBP11, WDR1, WHRN, WIPF1, XPC, YAP1, YEATS2, YWHAE, YWHAG, YY1, ZAP70, ZCCHC8, ZFR
Column: Table5.XLSX-HPO_disease_annotation-entrez-gene-symbol
Caption: Click here for additional data file

Genes (51): ACTA1, ACTN1, ACTN2, ACTN3, ACTN4, AGRN, ARPC3, CASP3, CDC42, CDH1, CFL1, CFL2, CTNNA1, CTNNB1, CTTN, DMD, EZR, GATA4, GSN, HSPB1, ITGB1, KDR, LAMA2, LAMA4, LIMK1, MEF2C, MRTFA, MYL1, MYL11, PAK1, PAK2, PAK3, PECAM1, PFN1, PIK3R1, PTK2, PXN, RAC1, RAPSN, RHOA, SPTAN1, SRC, TLN1, TPM1, UTRN, VASP, VCL, VEGFA, WAS, WASL, ZYX
Column: Table9.XLSX-Sheet1-Protein_name
Caption: Click here for additional data file

Genes (2435): A2M, AAR2, ABCB4, ABCE1, ABI1, ABI2, ABI3, ABITRAM, ABL1, ABL2, ABLIM1, ABLIM2, ABLIM3, ABRA, ABRACL, ABTB2, ACACA, ACAP2, ACD, ACE, ACE2, ACIN1, ACKR2, ACO2, ACOT2, ACP1, ACTA1, ACTA2, ACTB, ACTBL2, ACTC1, ACTG1, ACTG2, ACTL6A, ACTL6B, ACTL7B, ACTN1, ACTN2, ACTN3, ACTN4, ACTR10, ACTR1A, ACTR1B, ACTR2, ACTR3, ACTR3B, ACTR5, ACTR8, ADA, ADAM17, ADAM19, ADAM21, ADCY8, ADD1, ADD2, ADD3, ADNP, ADRA1D, ADRA2A, ADRB2, AFAP1, AFDN, AFM, AGAP2, AGO3, AGO4, AGPS, AGR2, AGRN, AHCTF1, AHCYL2, AHNAK, AICDA, AIF1, AIF1L, AIMP2, AJUBA, AKAP11, AKIRIN2, AKT1, AKTIP, ALB, ALDH7A1, ALDOA, ALK, ALKAL2, ALKBH4, ALMS1, ALOX12, ALOX15, AMOT, AMOTL1, AMOTL2, AMPH, ANG, ANGPTL4, ANGPTL8, ANKHD1, ANKRD23, ANKRD33, ANKRD55, ANLN, ANP32E, ANTXR1, ANXA1, ANXA10, ANXA11, ANXA13, ANXA2, ANXA3, ANXA4, ANXA5, ANXA6, ANXA7, ANXA8, ANXA9, AP1AR, AP2M1, APBB1IP, APBB3, APC2, APOE, APP, AQP1, AQP2, AQR, AR, ARAF, ARAP1, ARC, AREL1, ARF1, ARF6, ARFGAP2, ARFGEF1, ARFGEF3, ARFIP1, ARFIP2, ARHGAP10, ARHGAP12, ARHGAP17, ARHGAP18, ARHGAP21, ARHGAP25, ARHGAP26, ARHGAP28, ARHGAP32, ARHGAP35, ARHGAP40, ARHGAP44, ARHGAP6, ARHGDIA, ARHGDIB, ARHGEF10, ARHGEF10L, ARHGEF11, ARHGEF17, ARHGEF18, ARHGEF19, ARHGEF2, ARHGEF5, ARHGEF6, ARHGEF7, ARID1A, ARID1B, ARID2, ARID3A, ARID3B, ARMC10, ARPC1A, ARPC1B, ARPC2, ARPC3, ARPC4, ARPC5, ARPC5L, ARPIN, ARRB1, ARRB2, ARSJ, ASB12, ASB2, ASB9, ASCL4, ASH2L, ASPM, ATAD3A, ATF2, ATF3, ATF7IP, ATG5, ATM, ATP12A, ATP13A2, ATP2C1, ATP5F1A, ATP5F1B, ATP5F1C, ATP5MG, ATP5PD, ATP5PO, ATP6V1A, ATP6V1B2, ATP8B2, ATXN3, AURKB, AUTS2, AVIL, AXL, B2M, BAG3, BAG4, BAIAP2, BAIAP2L1, BAIAP2L2, BANF1, BARX2, BASP1, BAZ1B, BBS1, BBS4, BCAP31, BCAR1, BCAS3, BCL11A, BCL2, BCL2L1, BCL6, BCL7A, BCL7B, BCL7C, BCLAF1, BCR, BDNF, BECN1, BICRA, BIN1, BIN3, BIRC3, BLOC1S6, BMI1, BOD1L1, BPIFB4, BRCA1, BRD4, BRD7, BRD8, BRD9, BRK1, BRSK2, BST1, BST2, BTK, BUB3, C10orf90, C15orf62, C1QTNF9, C1orf198, C6orf132, C7orf33, C9orf43, C9orf72, CACNB1, CACNB2, CACTIN, CADM4, CALD1, CALR, CAMK2A, CAMK2B, CAMSAP3, CAND1, CANX, CAP1, CAP2, CAPG, CAPN1, CAPN10, CAPN2, CAPNS1, CAPNS2, CAPZA1, CAPZA2, CAPZA3, CAPZB, CARM1, CARMIL1, CARMIL2, CASK, CASP1, CASP3, CASP6, CASP7, CASP8, CASP9, CASQ2, CASS4, CAST, CAT, CATIP, CATSPERE, CAV1, CAV3, CAVIN3, CBL, CBX5, CBY1, CC2D1A, CCDC22, CCDC25, CCDC69, CCDC8, CCDC85C, CCDC88A, CCDC97, CCIN, CCL11, CCL21, CCL24, CCL26, CCL27, CCN2, CCNA2, CCNB1, CCND1, CCND2, CCNF, CCNH, CCNK, CCNT1, CCR5, CCR7, CCT2, CCT3, CCT4, CCT5, CCT6A, CCT6B, CCT7, CCT8, CD247, CD274, CD2AP, CD4, CD44, CD81, CD93, CDC37, CDC42, CDC42BPA, CDC42BPB, CDC42BPG, CDC42EP1, CDC42EP2, CDC42EP3, CDC42EP4, CDC42EP5, CDC5L, CDCA5, CDH1, CDH2, CDK10, CDK12, CDK13, CDK2, CDK4, CDK5, CDK5R1, CDK5R2, CDK5RAP2, CDK7, CDK9, CDKN1A, CDKN2A, CEACAM1, CELSR1, CENPA, CENPC, CENPF, CENPQ, CEP250, CEP55, CEP57, CERS1, CETN2, CFAP300, CFDP1, CFL1, CFL2, CFTR, CGN, CGNL1, CGREF1, CHCHD4, CHD3, CHD4, CHEK1, CHERP, CHMP1B, CHMP2B, CHMP4B, CHMP5, CHRAC1, CHRDL2, CHRM1, CHRM4, CHRNA1, CHTOP, CHUK, CIC, CIT, CKAP2L, CKAP5, CKB, CKM, CLASP1, CLASP2, CLCN2, CLCN3, CLDN19, CLDN20, CLDN3, CLEC2D, CLEC4E, CLIC1, CLIC4, CLIC5, CLMN, CLN3, CLRN1, CLTC, CNN1, CNN2, CNN3, CNOT12, CNR1, COASY, COBL, COBLL1, COG7, COPS2, COPS3, COPS4, COPS5, COPS6, COPS7A, COPS7B, COPS8, CORIN, CORO1A, CORO1B, CORO1C, CORO2A, CORO2B, CORO6, CORO7, COTL1, COX4I1, COX5A, COX7A2, COX7A2L, COX7C, COXFA4L2, CPLX4, CPNE1, CPNE4, CPSF1, CPSF6, CPSF7, CR1, CRACD, CREB1, CREBBP, CRIP1, CRIP2, CRIP3, CRK, CRKL, CRMP1, CRNKL1, CROCC, CRYAB, CRYGD, CSAG1, CSF1R, CSF3, CSK, CSNK1A1, CSNK2B, CSRP1, CSRP2, CSRP3, CSTF1, CSTF2, CTBP2, CTNNA1, CTNNA2, CTNNA3, CTNNAL1, CTNNB1, CTNNBL1, CTNND1, CTSD, CTTN, CTTNBP2, CTTNBP2NL, CUL1, CUL2, CUL3, CUL4A, CUL4B, CUL5, CUL7, CUL9, CWC15, CX3CL1, CXADR, CXCL1, CXCL12, CXCL16, CXCL8, CXCR4, CYB5R3, CYBB, CYC1, CYCS, CYFIP1, CYFIP2, CYLD, CYRIA, CYRIB, CYTH2, DAAM1, DAAM2, DAB2, DAG1, DAPK1, DAPK3, DARS1, DBN1, DBNL, DCPS, DCTN1, DCTN2, DCTN4, DCTN5, DCTN6, DDB1, DDB2, DDR2, DDRGK1, DDX1, DDX10, DDX17, DDX21, DDX23, DDX39B, DDX46, DDX6, DEFA6, DEFB135, DENND1C, DENND2A, DGCR6, DGKH, DHCR24, DHX15, DHX16, DHX40, DHX9, DIAPH1, DIAPH2, DIAPH3, DIP2B, DISC1, DIXDC1, DLC1, DLG1, DLG4, DLST, DMAP1, DMC1, DMD, DMTN, DNA2, DNAI3, DNAJA1, DNAJA4, DNAJB2, DNAJB6, DNAJC8, DNASE1, DNM1, DNM1L, DNM2, DNMBP, DNTT, DOCK2, DOCK7, DOK2, DOP1A, DPF1, DPF2, DPF3, DPP4, DPYSL2, DPYSL3, DPYSL4, DPYSL5, DR1, DRG1, DST, DSTN, DTNA, DTNBP1, DTWD1, DUSP10, DUSP16, DUSP19, DUSP22, DUX4, DYNC1H1, DYNC1I2, DYNC1LI2, DYNLL1, DYNLRB1, DYRK1A, EAPP, EBP, ECH1, ECI1, ECT2, EED, EEF1A1, EEF1A2, EEF1G, EEF2, EFHD1, EFHD2, EFNA5, EFR3B, EFS, EFTUD2, EGF, EGFR, EHBP1, EHBP1L1, EHD2, EHHADH, EIF2AK3, EIF2S1, EIF3B, EIF3F, EIF3H, EIF4A1, EIF4A3, EIF4EBP1, EIF5A, EIF6, ELK4, ELMO1, ELMO2, ELMO3, ELN, ELOVL3, EMCN, EMD, EMP2, ENAH, ENC1, ENOPH1, ENTPD6, ENY2, EP300, EP400, EPB41, EPB41L1, EPB41L2, EPB41L3, EPC1, EPC2, EPHA3, EPHA5, EPRS1, EPS15, EPS8, EPS8L1, EPS8L2, EPS8L3, ERBB2, ERBB3, ERG, ERMN, ERRFI1, ESAM, ESD, ESF1, ESPN, ESPNL, ESR1, ESR2, ETFA, EVL, EXOC3L1, EZH2, EZR, F11R, F2RL1, FABP4, FADD, FAF1, FAF2, FAM107A, FAM107B, FAM114A2, FAM120AOS, FAM227B, FAM53B, FANCD2, FARP1, FARP2, FARSB, FASN, FASTKD3, FAT1, FBLIM1, FBN1, FBP1, FBXL5, FBXO25, FBXO30, FBXO40, FBXO5, FBXO6, FBXO7, FBXW8, FCHSD1, FCHSD2, FEN1, FER, FERMT1, FERMT2, FES, FEZ1, FGD1, FGD2, FGD3, FGD4, FGD5, FGD6, FGF10, FGF2, FGF7, FGFR1, FGR, FHDC1, FHL1, FHL2, FHL3, FHL5, FHOD1, FHOD3, FILIP1, FKBP15, FKBP6, FKBP9, FLII, FLNA, FLNB, FLNC, FLOT2, FLT1, FLT4, FMN1, FMN2, FMNL1, FMNL2, FMNL3, FN1, FNBP1L, FNBP4, FNTA, FNTB, FOS, FOXA3, FOXJ1, FOXRED2, FRG1, FRMD6, FSCN1, FSCN2, FSCN3, FUBP1, FUS, FXR1, FXYD5, FYB1, FYN, FZD10, GAB1, GABARAP, GABARAPL1, GABARAPL2, GAN, GAPDH, GAPDHS, GAPVD1, GAS2, GAS2L1, GAS2L2, GAS2L3, GAS7, GATA4, GATAD2A, GATAD2B, GBA2, GBF1, GBP1, GC, GCNT3, GCSAM, GDI2, GDPD2, GEMIN2, GFAP, GFRAL, GHRL, GHSR, GIPC1, GIT2, GJA1, GJB6, GLI1, GLYATL1, GM2A, GMFB, GMFG, GNAI3, GNAO1, GNG12, GOLGB1, GPD1, GPHN, GPKOW, GPM6B, GPR3, GPR34, GPR65, GPRIN1, GPS1, GRB2, GRHL3, GRIA4, GRID2IP, GSK3B, GSN, GTF2A1, GTF2B, GTF2E1, GTF2E2, GTF2F1, GTF2I, GTF3A, GTF3C4, GTPBP4, GUCY2F, GUSB, GYS2, GZMA, GZMK, H1-0, H1-10, H1-4, H2AC1, H2AC15, H2AC20, H2AC21, H2AC25, H2AC6, H2AC7, H2AX, H2AZ1, H2BC12, H3-3A, H3C4, HADHA, HADHB, HAP1, HAUS1, HAX1, HCK, HCLS1, HDAC1, HDAC2, HDAC4, HDAC6, HDAC8, HDGF, HDGFL2, HEXIM1, HEY1, HIF1A, HINT1, HIP1, HIP1R, HK1, HLTF, HLX, HMCN1, HMGB1, HMGN2, HMMR, HMOX1, HNF1A, HNRNPA1, HNRNPC, HNRNPD, HNRNPF, HNRNPM, HNRNPU, HOMER1, HOMER2, HOOK1, HOOK3, HOXB5, HPCA, HPGDS, HPRT1, HRAS, HRG, HSD17B3, HSP90AA1, HSP90AB1, HSP90B1, HSPA4, HSPA5, HSPA8, HSPA9, HSPB1, HSPB2, HSPB7, HSPD1, HTATSF1, HTR1E, HTR2C, HTR6, HTRA2, HTRA3, HTRA4, HTT, ICAM1, ICAM3, ICE2, ID1, IFI16, IFI30, IFIT5, IFITM3, IFNB1, IFNG, IFT54, IGF1, IGF2BP1, IGFBP3, IGSF3, IGSF8, IK, IKBKB, IKBKE, IKBKG, IL10, IL12A, IL17RE, IL1A, IL1B, IL23R, IL2RB, IL36A, IL36R, IL4, IL6, ILK, IMPACT, INA, INCA1, INCENP, INF2, ING1, ING3, INO80, INO80B, INO80C, INO80D, INO80E, INPP5K, INPPL1, INS, INSIG1, INSIG2, INSR, INSRR, INTS6, IQANK1, IQCB1, IQGAP1, IQGAP2, IQGAP3, IQSEC1, IQSEC2, IQSEC3, IRF1, IRF2, IRF2BP2, IRF3, IRF4, IRF5, IRF6, IRF7, IRS4, ISG15, ISL1, ISL2, ISY1, ITFG1, ITGA1, ITGA2, ITGA2B, ITGA3, ITGA4, ITGA5, ITGA6, ITGAM, ITGAV, ITGB1, ITGB3, ITGB3BP, ITGB4, ITGB5, ITGB6, ITGB7, ITM2B, ITPKA, ITPRID2, ITSN1, IVNS1ABP, JADE1, JAK2, JAM3, JCAD, JMY, JUN, JUP, KALRN, KANK1, KANK3, KANK4, KANSL2, KANSL3, KASH5, KAT2A, KAT2B, KAT5, KAT8, KBTBD13, KCNMA1, KCTD10, KDM1A, KDM3A, KDM3B, KDR, KEAP1, KHDC3L, KHDRBS1, KHSRP, KIAA1143, KIAA1671, KIF14, KIF18A, KIF1B, KIF20A, KIF20B, KIF23, KIF4A, KIRREL1, KIT, KLHL1, KLHL14, KLHL17, KLHL2, KLHL20, KLHL23, KLHL27, KLHL3, KLHL4, KLHL5, KMT2B, KNTC1, KPNA2, KPNA4, KPNA6, KPNB1, KPTN, KRAS, KRT17, KRT40, KRT78, KYNU, L1TD1, LAD1, LAMA1, LAMA2, LAMA3, LAMA4, LAMA5, LAMB1, LAMB2, LAMB3, LAMC1, LAMC2, LAMC3, LANCL2, LARP1B, LARP7, LARS1, LASP1, LATS1, LCMT2, LCP1, LDB3, LENG8, LEO1, LGALS13, LGALS3, LGALS3BP, LGALS7, LGALS9, LGR4, LHX1, LHX2, LHX3, LHX4, LHX5, LHX6, LHX8, LHX9, LIAT1, LIG4, LILRB3, LIM2, LIMA1, LIMCH1, LIMD1, LIMD2, LIMK1, LIMK2, LIMS1, LIMS2, LLGL1, LLGL2, LMCD1, LMNA, LMNB1, LMO1, LMO2, LMO3, LMO4, LMO7, LMOD1, LMOD2, LMOD3, LMTK1, LMX1A, LMX1B, LPP, LPXN, LRCH1, LRCH2, LRCH3, LRCH4, LRP1, LRRC10, LRRC20, LRRC31, LRRFIP1, LRRFIP2, LRRK2, LRRTM2, LRSAM1, LRWD1, LSM1, LSP1, LTA, LUZP1, LY6D, LY6G5B, LYG2, LYSMD3, MACF1, MACROH2A1, MAD2L2, MAEA, MAGEA10, MAGEA3, MAGEL2, MAGOH, MAK16, MAL, MAML1, MAML2, MAML3, MAMLD1, MAP1A, MAP1B, MAP1LC3A, MAP1LC3B, MAP1LC3C, MAP1S, MAP2, MAP2K1, MAP3K1, MAP3K14, MAP3K3, MAP3K6, MAP3K7, MAP4, MAP9, MAPK14, MAPK3, MAPK6, MAPK7, MAPK8, MAPRE1, MAPRE2, MAPRE3, MAPT, MARCKS, MARCKSL1, MARK2, MARK4, MAS1, MATCAP2, MB21D2, MBD3, MBIP, MBP, MBTD1, MCCC1, MCL1, MCM2, MCPH1, MCRS1, MCU, MDC1, MDH2, MDK, MDM2, MECOM, MED1, MED28, MEF2C, MEFV, MEGF10, MEIS2, MEPCE, METTL14, METTL3, MFAP1, MGMT, MIB2, MICAL1, MICAL2, MICAL3, MICALL1, MICALL2, MICU2, MINK1, MISP, MKI67, MKKS, MKLN1, MLH1, MLPH, MLST8, MMP2, MMP9, MNAT1, MNMIP1, MOB2, MOBP, MOK, MORF4L1, MORF4L2, MPC1, MPP4, MPRIP, MRAS, MRGBP, MRPL12, MRPS5, MRTFA, MRTFB, MSH2, MSH6, MSL1, MSL2, MSL3, MSN, MSRA, MSRB1, MSRB2, MT-CO2, MTA1, MTA2, MTHFD1, MTHFS, MTMR1, MTMR6, MTNR1A, MTOR, MTPN, MTRF1, MTSS1, MTSS2, MTX2, MYADM, MYBBP1A, MYBPC1, MYBPC2, MYBPC3, MYC, MYH1, MYH10, MYH11, MYH13, MYH14, MYH15, MYH2, MYH3, MYH4, MYH6, MYH7, MYH7B, MYH8, MYH9, MYL1, MYL10, MYL11, MYL12A, MYL12B, MYL2, MYL3, MYL4, MYL5, MYL6, MYL6B, MYL7, MYL9, MYLK, MYLK3, MYO10, MYO15A, MYO16, MYO18A, MYO18B, MYO19, MYO1A, MYO1B, MYO1C, MYO1D, MYO1E, MYO1F, MYO1G, MYO1H, MYO3A, MYO3B, MYO5A, MYO5B, MYO5C, MYO6, MYO7A, MYO7B, MYO9A, MYO9B, MYOC, MYOM1, MYOM2, MYOM3, MYOT, MYOZ1, MYOZ2, MYOZ3, MYPN, MYRIP, NAA11, NAA30, NAA40, NAA50, NADK2, NANOG, NAP1L1, NASP, NAV2, NAV3, NCALD, NCBP3, NCF1, NCK1, NCK2, NCKAP1, NCKAP1L, NCKIPSD, NCOA3, NCOA5, NCOA6, NCSTN, NDC1, NDEL1, NDN, NDRG1, NDUFA8, NDUFAB1, NDUFAF8, NDUFB10, NDUFS1, NDUFS3, NDUFS5, NDUFS8, NDUFV1, NEB, NEBL, NEDD1, NEDD8, NEDD9, NEK4, NEK9, NELFA, NELFE, NEURL1B, NEXN, NF1, NF2, NFATC1, NFE2L2, NFKB1, NFKBIA, NFKBIB, NFRKB, NGB, NHERF1, NHSL1, NHSL3, NISCH, NLRC3, NLRP12, NLRP5, NMRAL1, NOD2, NOLC1, NOM1, NOP2, NOP56, NOS1AP, NOS3, NOTCH1, NOTCH2, NOTCH3, NOTCH4, NPB, NPFFR2, NPHP1, NPHP4, NPHS1, NPHS2, NPM1, NPM3, NPTN, NPVF, NR2C2, NR3C1, NR5A1, NRAP, NREP, NRK, NRP1, NSMAF, NSRP1, NTAQ1, NTF3, NTN1, NTRK1, NTRK3, NUAK2, NUCKS1, NUDCD2, NUDT21, NUMA1, NUMBL, NUP153, NUP50, NUPR1, NUS1, NXF2B, OAZ1, OBSL1, OCLN, OCRL, ODAM, OGT, ONECUT2, OOEP, OPHN1, OPRL1, OR1A1, OR2A25, OR7A17, OR7E24, OR8U1, OR9A4, ORC2, ORC5, OSTF1, OSTM1, OTUB1, P2RY10, P4HB, PA2G4, PABPC1, PABPN1, PACRG, PACSIN1, PACSIN2, PAFAH1B1, PAICS, PAK1, PAK2, PAK3, PAK4, PAK5, PALLD, PALM2AKAP2, PAM, PAN2, PANX1, PAPOLA, PARK7, PARP1, PARVA, PARVB, PARVG, PAWR, PAXBP1, PBRM1, PCK1, PCM1, PCNA, PCNX1, PCYT1B, PDCD6IP, PDCL3, PDGFA, PDGFRA, PDGFRB, PDHA1, PDHB, PDIA2, PDIA6, PDLIM1, PDLIM2, PDLIM3, PDLIM4, PDLIM5, PDLIM7, PDPK1, PDPN, PDRG1, PDS5A, PDXP, PEAK1, PEAK3, PEAR1, PEBP1, PECAM1, PECR, PEX1, PEX14, PFAS, PFDN1, PFDN2, PFDN4, PFDN5, PFDN6, PFN1, PFN2, PFN3, PFN4, PGAM1, PGBD1, PGD, PGK1, PGR, PHACTR1, PHACTR2, PHACTR3, PHACTR4, PHAX, PHB1, PHB2, PHF10, PHF3, PHF5A, PHGDH, PHPT1, PICK1, PIGM, PIH1D1, PIK3CA, PIK3R1, PIK3R2, PILRA, PINK1, PIP, PIP5K1A, PIP5K1B, PIP5K1C, PJVK, PKD2L1, PKMYT1, PKNOX1, PKNOX2, PLA2G1B, PLA2R1, PLCZ1, PLD1, PLEC, PLEK, PLEK2, PLEKHA4, PLEKHA7, PLEKHG2, PLEKHG3, PLEKHG6, PLEKHH2, PLG, PLS1, PLS3, PNISR, PNKP, PNMA1, PNMA5, PODXL, POF1B, POGLUT2, POGLUT3, POLA1, POLA2, POLDIP2, POLE4, POLH, POLR1A, POLR1B, POLR1C, POLR2A, POLR2E, POLR2F, POP1, POT1, POU5F1, PPA1, PPARA, PPARG, PPARGC1A, PPARGC1B, PPFIA1, PPIA, PPID, PPIE, PPIL4, PPM1B, PPP1CA, PPP1CB, PPP1CC, PPP1R12A, PPP1R15B, PPP1R18, PPP1R1A, PPP1R42, PPP1R9A, PPP1R9B, PPP2R2B, PPP4R2, PPP5C, PPT1, PRC1, PRCC, PRDX3, PRDX6, PREX1, PRG2, PRICKLE1, PRICKLE2, PRICKLE3, PRICKLE4, PRIM1, PRIM2, PRKCA, PRKCD, PRKCE, PRKCI, PRKG1, PRKN, PRMT8, PROM1, PROSER2, PRPF3, PRPF31, PRPF4, PRPF40A, PRPF6, PRPF8, PRSS23, PSEN2, PSMA3, PSMC3, PSMC4, PSMC5, PSMD14, PSMD7, PSME3, PSPC1, PSPN, PSTPIP1, PSTPIP2, PTEN, PTGES3, PTGS2, PTK2, PTK2B, PTK7, PTMA, PTMS, PTPN1, PTPN11, PTPN12, PTPN22, PTPRC, PTPRF, PTPRO, PTPRR, PTPRZ1, PTRH2, PUF60, PUS7, PVALEF, PXK, PXN, PYCARD, RAB13, RAB22A, RAB24, RAB2A, RAB5A, RAB7A, RAB8B, RAC1, RAC2, RAC3, RACK1, RAD18, RAD23A, RAD23B, RAD51, RAD52, RAI14, RALA, RALY, RANBP17, RAP2A, RAPGEF3, RAPH1, RAPSN, RARA, RASA1, RASSF8, RBBP6, RBBP7, RBFOX3, RBM17, RBM18, RBM25, RBM33, RBM39, RBM45, RBPJ, RBX1, RC3H1, RC3H2, RCC1, RCC2, RCSD1, RDX, RECQL4, REG3A, REL, RELA, RELB, REX1BD, RFLNA, RFLNB, RGS22, RGS4, RHOA, RHOB, RHOBTB1, RHOBTB2, RHOBTB3, RHOC, RHOD, RHOF, RHOG, RHOH, RHOJ, RHOQ, RHOU, RIC3, RICTOR, RIF1, RIGI, RIN3, RINL, RIOK1, RIPK1, RIPK2, RIPK3, RNASE3, RNASEH2C, RND1, RND2, RND3, RNF113A, RNF167, RNF183, RNF2, RNF20, RNF208, RNF216, RNF217, RNF31, RNF4, RNLS, RNPC3, ROCK1, ROCK2, RPA1, RPA2, RPA3, RPAP2, RPL10, RPL10A, RPL12, RPL13A, RPL14, RPL15, RPL17, RPL19, RPL21, RPL23, RPL23A, RPL26, RPL3, RPL32, RPL35A, RPLP0, RPLP1, RPP30, RPRD2, RPS10, RPS12, RPS18, RPS2, RPS24, RPS26, RPS27, RPS3A, RPS5, RPS6KA5, RPS6KB1, RPS6KB2, RPS7, RPS9, RPSA, RRN3, RRP15, RSPH6A, RTF1, RTRAF, RUFY3, RUNX1, RUNX2, RUSC1, RUVBL1, RUVBL2, RYK, S100A4, S100A6, S1PR1, S1PR2, SAMD14, SAMD4B, SAMHD1, SAP30BP, SART1, SART3, SATB1, SATB2, SCAF4, SCARB2, SCGB1A1, SCIN, SCMH1, SCN5A, SCNN1A, SCNN1B, SCNN1D, SCNN1G, SCRIB, SCYL2, SDCBP, SDHC, SEC23A, SEC23B, SEC24A, SEC24B, SEC24C, SEC24D, SELE, SEMA3E, SEMA5A, SENP2, SEPTIN11, SEPTIN7, SEPTIN9, SERBP1, SERP2, SERPINB5, SET, SETD3, SF1, SF3A1, SF3A2, SF3A3, SF3B1, SF3B2, SF3B3, SF3B4, SF3B5, SFN, SFPQ, SFXN5, SGF29, SGTA, SGTB, SH2B1, SH3BGRL, SH3BP1, SH3D19, SH3GL2, SH3KBP1, SHANK1, SHANK3, SHBG, SHC1, SHROOM1, SHROOM2, SHROOM3, SHROOM4, SHTN1, SIDT2, SIGLEC15, SIPA1L1, SIPA1L2, SIPA1L3, SIRT1, SIX3, SKI, SKP1, SLC12A3, SLC16A10, SLC25A11, SLC25A20, SLC25A4, SLC2A1, SLC30A6, SLC39A3, SLC4A1AP, SLC60A1, SLC6A2, SLC6A4, SLC9A5, SLCO1B3, SLIT2, SMAD2, SMAD3, SMAD9, SMARCA2, SMARCA4, SMARCA5, SMARCAD1, SMARCB1, SMARCC1, SMARCC2, SMARCD1, SMARCD2, SMARCD3, SMARCE1, SMC3, SMIM22, SMN1, SMTN, SMTNL1, SMTNL2, SMU1, SMURF1, SMURF2, SNAI1, SNAP29, SNCA, SNIP1, SNRNP200, SNRNP40, SNRNP70, SNRPA1, SNTA1, SNTB1, SNTB2, SNTG1, SNTG2, SNW1, SNX9, SOD1, SON, SORBS1, SORBS2, SORBS3, SOX2, SP1, SPATA22, SPATA32, SPATC1L, SPDL1, SPECC1, SPECC1L, SPEF1, SPEG, SPHK1, SPIRE1, SPIRE2, SPOP, SPPL2B, SPRY2, SPTA1, SPTAN1, SPTB, SPTBN1, SPTBN2, SPTBN4, SPTBN5, SQSTM1, SRC, SRCAP, SRCIN1, SREBF1, SRF, SRGAP2, SRPK2, SRRM1, SRRM2, SRSF11, SRSF5, SS18, SS18L1, SSB, SSBP1, SSH1, SSH2, SSH3, ST3GAL3, ST8SIA4, STAG2, STAM2, STAP1, STARD13, STARD6, STARD8, STAT1, STAT3, STAU1, STAU2, STEEP1, STK17B, STK38L, STOML2, STRIP1, STUB1, STYXL1, SUCLG1, SUGP1, SUMO1, SUMO2, SUN2, SUZ12, SV2A, SVIL, SWAP70, SYDE1, SYN1, SYN2, SYN3, SYNC, SYNE1, SYNE2, SYNE3, SYNJ1, SYNPO, SYNPO2, SYNPO2L, SYTL5, TAB2, TADA2A, TADA3, TAF10, TAF11, TAF5, TAF6, TAGLN, TAGLN2, TAGLN3, TANK, TAOK1, TAOK2, TARDBP, TASL, TAX1BP3, TBC1D21, TBCE, TBCK, TBP, TCERG1, TCHP, TCOF1, TCP1, TCP11L2, TEAD4, TECR, TEK, TENM1, TES, TESK1, TESK2, TET2, TEX101, TEX35, TF, TFAM, TFAP2A, TFCP2, TFDP1, TFIP11, TFPT, TGFB1, TGFB1I1, TGFB2, THAP11, THAP4, THRA, THRAP3, THRB, THSD7A, THSD7B, TIMD4, TINF2, TJP1, TJP2, TJP3, TK1, TLE3, TLE6, TLK1, TLN1, TLN2, TLNRD1, TLR4, TLR9, TMCC2, TMEM201, TMEM220, TMEM267, TMEM63B, TMOD1, TMOD2, TMOD3, TMOD4, TMPO, TMSB10, TMSB15B, TMSB4X, TNF, TNFRSF1A, TNFRSF1B, TNFSF11, TNIK, TNIP2, TNNC1, TNNC2, TNNI1, TNNI2, TNNI3, TNNI3K, TNNT1, TNNT2, TNNT3, TNS1, TNS2, TNS3, TNS4, TNXB, TOMM34, TOPBP1, TP53, TP53BP1, TP53BP2, TPGS2, TPM1, TPM2, TPM3, TPM4, TPR, TPST1, TPT1, TPX2, TRADD, TRAF1, TRAF2, TRAF6, TRAP1, TREX1, TRIM14, TRIM15, TRIM2, TRIM21, TRIM27, TRIM28, TRIM3, TRIM32, TRIM37, TRIM45, TRIM55, TRIM6, TRIM63, TRIM71, TRIM9, TRIOBP, TRIP10, TRIP6, TRMT10A, TRPC5, TRPM2, TRPM7, TRPV2, TRPV4, TRRAP, TSC1, TSGA10, TSHR, TSPAN33, TTC17, TTF2, TTK, TTN, TTR, TUBA1A, TUBA1C, TUBA8, TUBB, TUBB2A, TUBG1, TUBGCP2, TUBGCP3, TUBGCP4, TUBGCP5, TUBGCP6, TULP1, TWF1, TWF2, TXN, TXN2, TYROBP, U2AF1, U2SURP, UACA, UBA1, UBAC2, UBASH3A, UBASH3B, UBC, UBD, UBE2I, UBE2M, UBE2O, UBE2Q2, UBE3A, UBL4A, UBXN4, UBXN7, UCHL1, UCHL3, UCHL5, UFL1, UHRF2, UPK1A, UQCRB, UQCRC1, UQCRC2, URI1, USE1, USH1C, USH1G, USP14, USP15, USP25, USP46, USP7, UTRN, UXT, VASH1, VASH2, VASP, VAV1, VBP1, VCAM1, VCL, VCP, VCPIP1, VDAC1, VDAC2, VDAC3, VEGFA, VENTX, VEZT, VHL, VIL1, VILL, VIM, VIRMA, VMP1, VPS13A, VPS16, VPS18, VPS29, VPS72, VRK3, VSIG1, WAC, WAS, WASF1, WASF2, WASF3, WASHC1, WASHC3, WASHC4, WASHC5, WASL, WBP11, WBP2NL, WDHD1, WDR1, WDR5, WDR70, WDR76, WFDC2, WFDC8, WHAMM, WHRN, WIPF1, WIPF2, WIPF3, WIZ, WRNIP1, WTAP, WTIP, WWP2, XAB2, XIRP1, XIRP2, XPC, XPO6, YAP1, YBX1, YBX3, YEATS2, YEATS4, YES1, YIPF2, YJU2, YLPM1, YWHAB, YWHAE, YWHAG, YWHAH, YWHAQ, YWHAZ, YY1, ZBED3, ZBTB1, ZBTB6, ZBTB9, ZC3H18, ZC3H4, ZCCHC8, ZFR, ZHX3, ZMAT2, ZMAT3, ZMAT5, ZMYM4, ZMYM6, ZNF185, ZNF213, ZNF318, ZNF324, ZNF598, ZNF74, ZSCAN29, ZUP1, ZYX, ZZZ3
Column: Table3.XLSX-Sheet1-Preferred_name
Caption: Click here for additional data file

Paper: PMC10175787 (part 2 of 2)
